Paper: PMC9694842
Source: Rummagene, which extracts columns of genes from supplementary tables. Genes are given as human symbols even where the study used another organism, and not in the table's order.

Column: ijms-23-14059.pdf-3-Gene_Name
Genes (7): ATF4 ATF6 HSP90B1 HSPA5 UBA2 UBA3 UBE2I
